Paper: PMC6744682
Source: Rummagene, which extracts columns of genes from supplementary tables. Genes are given as human symbols even where the study used another organism, and not in the table's order.

Column: 10020_2019_111_MOESM4_ESM.docx-0-Gene_Syml
Caption: mutation, belonging to phosphorylated proteins with differential expression (> 1.2 fold change) (Additional file **4**)  Additional file 4: Phosphorylated proteins with differential expression between R116C and LV-NC. (DOCX 17 kb)
Genes (27): KDR, NFKBIE, CASP9, NFKB1, GSK3B, NTRK2, JUN, KIT, CDKN1B, EIF4E, NFKBIA, CHEK2, SRC, JAK2, MAP2K1, MDM2, MYC, MAPK14, BAD, STAT6, H2AX, BCL2L1, ESR1, RELA, PTEN, TP53, CDC25C
